Source: Rummagene, which extracts columns of genes from supplementary tables. Genes are given as human symbols even where the study used another organism, and not in the table's order.

Genes (5): FGFR1 PROKR2 PSEN2 PROK2 APP
Column: nutrients-13-00628.nxml--US_Adult_Food_Security_Survey_Module_Question_Number

Paper: PMC7919459
